Gene lists read by software from the paper's tables and supplementary files (Rummagene). Names were converted to human gene symbols, whatever the organism studied; row order is not kept.

Genes (19): CRYAB, CRYBB2, CRYGA, CRYGS, DKK3, EPHA2, ETV5, GJA1, HSPB1, INPPL1, ITGB1, MCM4, NECTIN3, PAX6, PROX1, SFRP1, SPARC, TDRD7, VIM
Column: v1.xml-Table_2-Target

Genes (49): ALDH1A3, BCAR3, BTG1, CELF1, CHMP4B, COL18A1, COL4A1, COL4A5, CRYAB, CRYBB2, CRYGS, DHX32, DKK3, EPHA2, ERCC2, ETV5, ETV6, FYCO1, GALK1, GCNT2, GJA1, HMOX1, HS2ST1, HSPB1, INPPL1, ITGA3, ITGB1, JAG1, LAMA1, MAFG, MCM4, MYH9, NECTIN3, P3H2, PAX6, PXDN, RAB3GAP1, RBM24, RRAGA, SFRP1, SMARCA4, SOX2, SPARC, SPP1, STRA6, STX3, SULF1, TDRD7, VIM
Column: v1.xml-Table_3-Gene

Paper: PMC6867612
